Paper: PMC10140177
Gene lists read by software from the paper's tables and supplementary files (Rummagene). Names were converted to human gene symbols, whatever the organism studied; row order is not kept.

Column: 41467_2023_38193_MOESM8_ESM.xls-Figure_5-Unnamed_30
Genes (5): BBS9 C4A C6 EPHA3 PLAC8

Column: 41467_2023_38193_MOESM8_ESM.xls-Figure_S2-Unnamed_25
Genes (7): C3 C4A C5 C6 C9 EPHA8 VSIR

Column: 41467_2023_38193_MOESM4_ESM.xlsx-Table1-Supplementary_Data_1_Clonging_PCR_oligos
Caption: Four chromatin-modulating proteins HMGB**1**  Supplementary Data 1
Genes (12): CHD1 EHMT2 EZH2 HDAC1 HDAC2 HMGB1 HMGN1 KAT5 KDM4A RNF168 SIRT1 USP22

Column: 41467_2023_38193_MOESM6_ESM.xlsx-Forward-Unnamed_7
Caption: MNVs that could be rescued or created via GGBE through bioinformatics analysis (Supplementary Data **3**)  Supplementary Data 3
Genes (84): ABCA13 ADAMTS7 ADRA2A AFAP1 AGBL1 AHNAK2 ALPK2 AOC1 ARID3A ATG16L2 B4GALNT4 BMP2K CABIN1 CACNA1A CDC7 CDKAL1 CEP192 CGB7 CIMAP1A CLIP2 CPAMD8 CRELD1 DNAH2 DNHD1 DTD2 DUOX1 FCGBP FGFBP2 FUT6 GLIS3 GOLGA6L1 GOLGA8S GPBAR1 GSTA2 HCN2 HLA-A HRNR HUS1B IL1R2 IRF7 KPLCE LDHD LIPC MAPKBP1 MGAT5B MLLT6 MORC2 MPL MROH6 NAB1 NGEF NUP210 OR7D4 PERM1 PLA2G4C POLRMT POTEI PROZ PRSS57 PSMB8 PTCH1 QRSL1 RBM10 RGPD3 RNASE3 RNH1 ROM1 ROPN1B SAA1 SETD4 SEZ6 SH2D3A SIK1 SLC6A12 SPANXC SPON2 TERT TIMP4 TPSB2 TRIM64C VWA8 WDR81 XYLT2 ZNF419

Column: 41467_2023_38193_MOESM6_ESM.xlsx-Reverse-Unnamed_7
Caption: MNVs that could be rescued or created via GGBE through bioinformatics analysis (Supplementary Data **3**)  Supplementary Data 3
Genes (118): ABCA13 ACAD9 ACCS ADAM12 ADAMTS14 ADAMTS7 ADRA2A AFAP1 AHNAK2 AKAP12 ALPK2 ATF3 ATG16L2 B4GALNT4 CABIN1 CACNA1A CAPN15 CCDC27 CEP192 CES1 CGB7 CIMAP1A CLIP2 COL20A1 CPAMD8 CPNE1 CR1 DCLK2 DIDO1 DNAH2 DNAH6 ENPP4 FANCM FCGBP FLG FLVCR2 FUT6 GAGE12J GALNT4 GJA4 GLIS3 GOLGA8S GPBAR1 HCN2 HERC3 HK2 HLA-A HLA-DQB1 IGSF22 IL12RB1 IL17RB IL1R2 IRF7 KIR3DL1 KLRC3 KRTAP5-10 LDHD LILRA1 LILRB2 LPA LRP8 MAPKBP1 MGAT5B MLLT6 MORC2 MUC12 MUC4 MYO16 NAB1 NR5A1 OR2T34 OR52I1 OR7D4 PCDHA1 PCDHB8 PCDHGA10 PERM1 PIP5KL1 PLA2G4C POC1B-GALNT4 POLRMT PRRC2C PRSS57 PSG2 RBBP6 RFPL4B RGS9 RHAG RNH1 ROM1 ROPN1B SAMD9L SCUBE1 SETD4 SEZ6L2 SHROOM3 SIGLEC12 SIK1 SLC35A5 SMAP2 SNCG SPEF2 SPMAP2L SPON2 SYT3 TBC1D1 THNSL1 TMCO6 TMEM196 TPSB2 TRIM64C TRNT1 WDR26 WDR7 XIRP1 XYLT2 ZNF354A ZNF787
